Paper: PMC12664885
Source: Rummagene, which extracts columns of genes from supplementary tables. Genes are given as human symbols even where the study used another organism, and not in the table's order.

Column: mmc3.xlsx-Table_S2A-Unnamed_8
Genes (283): ABLIM1, ACTL10, ACVR2A, ADGRA1, ADI1, ADRB1, AK5, ALKAL2, ANAPC2, ANKK1, ANKRD18B, ANKRD33B, ANKRD45, ARHGEF16, ARX, ASRGL1, ATG9B, ATP5MC2, ATP6V0A4, AVP, BAALC, BARHL2, BMP2, BMP6, BTG4, C12orf57, C1QL4, C1QTNF2, C1orf115, C3orf62, CACNA2D1, CALHM2, CCDC8, CCL27, CCND1, CD34, CDC23, CDCA7L, CDH4, CFAP53, CGB7, COCH, COL2A1, CPE, CPT1C, CREB3L4, CREG2, CRYGN, CTDP1, CYP2E1, DBN1, DHRS3, DMBX1, DNAH1, DRGX, ECEL1, EEF1A2, EMX1, EN2, EOMES, EVX1, FADS2, FAM110D, FAM20C, FAM50B, FAM53B, FANK1, FAT4, FBRSL1, FJX1, FLI1, FOXF2, FRG2, FRG2C, FUT4, GAD2, GAL, GALNT13, GALNT14, GALNT17, GCLC, GET1, GLRX3, GNPNAT1, GPR143, GPR34, GPRIN2, GRID2, GRIK4, GRIPAP1, GRM4, GRM8, H2AP, H4C8, HLX, HOXC5, HOXD4, HPCAL1, HRK, HSD17B8, HSPA1A, HTRA3, ICAM4, IFFO2, IGF2BP3, IGSF9B, IL17RC, INHBA, INPP5E, IRX1, JAK3, JARID2, KANK3, KANK4, KCND1, KCND3, KCNG2, KCNH2, KCNK12, KCNK3, KDR, KLF1, KLHL31, L3MBTL1, LAMB1, LGALS7, LGR5, LHFPL2, LPCAT1, LPGAT1, LRRC24, LY75-CD302, MAGIX, MAP2K3, MAP3K15, MARK1, MBP, MCOLN2, MEST, MKRN2, MOGAT1, MPZL1, MSX2, MUC20, NAPRT, NAT2, NAV1, NDUFV2, NEDD4L, NEK6, NEUROG2, NFATC2, NOM1, NRARP, NRIP3, NTM, NXPH2, OR10P1, OTP, PARP12, PAX2, PAX3, PCDHAC1, PCGF3, PDGFRA, PHF10, PHLDB1, PITX2, PKN2, PKNOX2, PKP1, PLCL2, PLTP, PLXNC1, PMAIP1, PPP1R13L, PPP2R2C, PQBP1, PRAF2, PRDM15, PRDM6, PRDM8, PRKCZ, PRMT2, PRPS2, PRR15, PRR18, PRR36, PRRX1, PRSS16, PRSS3, PSMG4, PTCHD4, PTPRG, PXDC1, RAB1B, RARRES2, RASL11B, RASSF10, RBBP7, RBM24, RCSD1, RFX4, RGN, RGS14, RHOU, RIOK1, RPRM, S1PR3, SCART1, SCML2, SCUBE3, SEMA6A, SEMA6C, SHROOM2, SIM2, SIX2, SLC15A3, SLC16A12, SLC17A3, SLC17A5, SLC1A2, SLC1A3, SLC2A4RG, SLC32A1, SLC37A2, SLC9A7, SOX2, SP9, SPATA31G1, SPON1, SRPX, ST8SIA4, STX16, SYCN, SYT1, SYTL1, TACR1, TAFA3, TBL1X, TDRD5, TERT, TFAP2A, TH, THBD, TIAM1, TIMP4, TLL1, TMEM14C, TMEM171, TMEM174, TMSB4X, TOX2, TRAPPC9, TRHDE, TRIL, TRIM29, TRIM31, TRIM40, TRIM43B, TRIM9, TRPC6, TSPYL5, UBD, UNG, USP2, VAX2, VMA22, VSX1, WDR13, WIPF3, WRNIP1, ZFAT, ZFP64, ZMIZ1, ZNF266, ZNF331, ZNF418, ZNF550, ZNF577, ZNF582, ZNF662, ZNF804A

Column: mmc3.xlsx-Table_S2B-Unnamed_8
Genes (205): ACSS3, ADAMTS5, ADCYAP1, AGPAT3, AMPD2, AP2B1, AQP5, ARTN, ASCL4, ASMT, ATP8B2, BARHL2, BARX1, BEND4, BHLHE23, C1QL2, C7orf25, CACNA1A, CALM1, CD163L1, CD8A, CDH2, CDH6, CFAP251, CFAP53, CHN2, CHODL, CLDN1, CNGA3, COL23A1, COL6A1, CRABP1, CRIP1, CRISPLD1, CRPPA, CXCL5, CYBA, DAB2IP, DGKI, DHH, DIP2C, DLGAP1, DLK1, DLX2, DNMT3A, DRD5, DUSP22, DYRK4, EIF2D, EMB, ERG, ERICH5, FAM111A, FAM111B, FAR2, FGFR3, FIGNL2, FLRT2, FMO1, FOXF1, GALNT17, GALNT2, GLRA3, GLYATL1, GNAS, GNG12, GPER1, GPR146, GPR6, GPR68, GRIN2D, HEATR1, HOXB4, HOXD13, HOXD8, HOXD9, HSPA1A, HTRA3, HTT, IGF2BP1, INAFM1, IQANK1, IRF4, IRX1, ISYNA1, KCNJ2, KCNK10, KIF26B, KLHDC4, KLHDC7A, L3MBTL3, LENG9, LEPR, LHFPL3, LHX1, LHX3, LHX8, LHX9, LMO2, LMX1A, LRCOL1, LRRC14, LRRC24, LY6H, MAB21L4, MAFA, MAP2K3, MAPK9, MARCHF11, MARCHF6, MCTS2, MESP2, MEST, MLXIP, MMP24OS, MPPED2, MRPL33, MSMP, MTERF4, MTX3, MUC1, MX2, NECAB1, NFATC1, NKX2-8, NKX6-1, NOS3, NR2E1, NXPH1, OCEL1, OLIG3, OR2L13, OTUB1, OXR1, PALLD, PALM2AKAP2, PAX5, PCDH10, PCDHB9, PCDHGC5, PDE9A, PDIA2, PDLIM4, PEG3, PEX5L, PIEZO2, PKDCC, PLEC, PLOD2, POMT2, PRDM14, PROM1, PROP1, RAX, RFX4, RGS9BP, RHPN1, RIMS2, RIN3, RNF168, RNF223, RSPO2, RXFP3, SARM1, SERP1, SERPINB9, SHISAL2B, SLC2A1, SLC6A15, SLC6A17, SLCO5A1, SMIM30, SMOC1, SOX2, SP9, SPAG6, SPATS1, STEAP2, SYNE1, SYNGR3, SYT10, TAF1B, TCEA3, TCHH, TDRD5, TEKT4, TFAP2C, THNSL2, TPP1, TRPS1, TTC6, UCP2, UNCX, VASN, VAT1L, VSNL1, VSTM2B, WIPI2, ZFHX3, ZFYVE28, ZNF273, ZNF311, ZNF331, ZNF532, ZNF875

Column: mmc3.xlsx-Table_S2D-Unnamed_8
Genes (1953): A4GALT, AACS, ABCA13, ABCC1, ABCC6, ABCG1, ABHD11, ABHD15, ABO, ABR, ACAA2, ACADS, ACADVL, ACKR3, ACP5, ACSF3, ACSL1, ACSL4, ACTA1, ACTR3C, ACTRT2, ADA2, ADAM19, ADAM2, ADAM23, ADAMTS1, ADAMTS2, ADAMTS3, ADAMTS7, ADAMTSL5, ADCY4, ADCYAP1, ADGRA1, ADGRA2, ADGRB1, ADGRB2, ADGRF3, ADI1, ADISSP, ADRA1D, ADRA2C, ADRB2, ADRB3, ADRM1, AGPAT3, AGR2, AGR3, AIPL1, AKAP10, AKAP12, AKAP13, AKAP19, AKAP5, AKR1B1, AKR1C3, ALDH1A3, ALDH1B1, ALDH3A1, ALDH3B2, ALOX15, ALOX15B, ALPL, ALPP, ALX4, AMIGO2, AMOTL1, AMZ2, ANKAR, ANKFY1, ANKLE2, ANKMY1, ANKMY2, ANKRD18A, ANKRD30BL, ANKRD33, ANKRD53, ANKRD60, ANKRD63, ANKRD65, ANKRD9, ANO1, ANO2, ANO4, ANXA2R, ANXA3, ANXA6, AP2A2, AP3D1, AP5B1, APCDD1L, APOB, APOBEC3G, APOD, APP, APPL2, AQP11, AQP3, AQP7, ARC, ARF1, ARHGAP12, ARHGAP21, ARHGAP22, ARHGAP23, ARHGAP36, ARHGAP4, ARHGAP45, ARHGAP6, ARHGAP8, ARHGAP9, ARHGEF10, ARID3A, ARID5A, ARID5B, ARL10, ARL4C, ARMC3, ARMC5, ARMC9, ARRB2, ARRDC1, ARSG, ARTN, ARX, AS3MT, ASAH2, ASB1, ASCL5, ASIP, ASPH, ASPHD2, ASPNAT, ASPRV1, ASRGL1, ASS1, ATF7IP, ATG9B, ATP11A, ATP11B, ATP1A2, ATP1A3, ATP2A3, ATP2B3, ATP2B4, ATP6V0C, ATP6V1G1, ATP6V1H, ATP9B, ATXN7L1, AVPR2, AWAT2, AXIN1, B3GALT5, B3GAT2, BARHL1, BARHL2, BARX1, BARX2, BBC3, BBS4, BCL11B, BCL2, BCL7A, BCOR, BCORL1, BCR, BDNF, BEGAIN, BHMT, BICD1, BIN1, BIRC5, BLOC1S4, BMP4, BMS1, BNC1, BOK, BPNT2, BRD9, BRF2, BTBD19, BTBD2, BTBD9, BTN1A1, BTN3A2, BTNL9, C14orf180, C17orf107, C19orf25, C1QTNF4, C20orf96, C22orf31, C2CD2, C2CD4B, C2CD4C, C3orf80, C4orf36, C6orf118, C9orf152, C9orf72, CABLES1, CACHD1, CACNA1C, CALCA, CALHM2, CALHM6, CALML3, CALML5, CAMK1G, CAMK2B, CAMTA1, CAND2, CANT1, CAPN12, CARD11, CARTPT, CASP8, CASZ1, CAT, CAVIN3, CBLB, CBX4, CBX8, CCBE1, CCDC106, CCDC149, CCDC166, CCDC167, CCDC61, CCDC8, CCDC89, CCK, CCNQ, CCR6, CCZ1B, CD1D, CD248, CD34, CD37, CD40, CD74, CD79B, CD9, CD99, CDC14A, CDC34, CDC42BPG, CDC42EP1, CDC42EP3, CDC50B, CDCA4, CDCA7, CDCA7L, CDH13, CDH16, CDH26, CDH4, CDHR1, CDK5R1, CDK5R2, CDK5RAP2, CDT1, CDX1, CECR2, CELF2, CELSR1, CEND1, CENPB, CENPM, CEP85L, CES1, CFAP126, CFAP161, CFAP298, CFAP410, CFAP46, CHAT, CHD7, CHMP6, CHRNE, CHST10, CHST15, CHSY1, CHSY3, CIBAR1, CLCN4, CLDN10, CLDN11, CLDN23, CLDN3, CLEC18B, CLEC3A, CLIC3, CLIC4, CLK3, CLMB, CLMP, CLRN3, CLTCL1, CMIP, CMTM2, CMTM6, CNIH3, CNKSR1, CNP, CNRIP1, COA6, COA7, COCH, COL14A1, COL16A1, COL18A1, COL20A1, COL22A1, COL25A1, COL27A1, COL6A1, COL6A2, COL9A1, COMP, COPE, COQ10B, CORO6, COX7A1, COXFA4L2, CPM, CPOX, CPT1A, CPXM1, CPXM2, CRABP1, CRACR2B, CRB2, CRISPLD2, CRMP1, CROCC, CRPPA, CRTAC1, CRTC1, CSGALNACT1, CSRP1, CSRP2, CST1, CTDP1, CTHRC1, CTNNA2, CTNND1, CTSF, CTTN, CUL1, CWH43, CXCL6, CXXC1, CXXC5, CYB5D2, CYB5R2, CYBA, CYP11A1, CYP1B1, CYP27A1, CYP2A6, CYP2A7, CYP2F1, CYP2R1, CYP4F22, CYP4F8, CYP4V2, CYP4X1, CYSTM1, CYTH2, CYTL1, DAB1, DAB2IP, DACH2, DACT2, DAGLB, DBNDD1, DBNDD2, DCAF12L2, DCDC2C, DCHS2, DCLK1, DCP2, DCTD, DCXR, DDAH1, DDAH2, DDI2, DDIT4, DDX17, DDX18, DDX27, DDX55, DEF6, DEPTOR, DEUP1, DGKD, DGKE, DGKH, DGKQ, DHH, DHRS4L2, DHX15, DIDO1, DIPK1C, DIRAS3, DLG3, DLGAP1, DLGAP2, DLX1, DLX2, DLX4, DLX6, DMAC2, DMC1, DMRT2, DMRT3, DMRTA2, DNAH10, DNAH8, DNAJC22, DNAJC6, DNASE1L3, DNASE2, DND1, DOCK8, DOCK9, DOK1, DOK3, DOT1L, DPEP3, DPF1, DPP10, DPP4, DPP9, DPY19L2, DPYSL2, DPYSL3, DPYSL4, DPYSL5, DRD1, DRD4, DRD5, DRGX, DSG2, DTYMK, DUOX1, DUSP10, DUSP22, DUSP4, DUSP5, DUSP9, DYNC1I1, DYNLT3, DYSF, DZIP1, EBF1, EBF2, EBF3, ECEL1, ECHDC1, ECHDC2, ECT2L, EDN2, EEF1A1, EEF1A2, EEF2K, EEPD1, EFCAB10, EFCC1, EFHC2, EFNB2, EGLN3, EGR3, EIF2AK4, EIF2B2, EIF5, ELAC2, ELAVL2, ELF4, ELMO1, ELOB, ELOVL4, EMB, EMD, EML1, EML6, EMP3, EMX1, EN1, EN2, ENOSF1, ENPP7, ENSA, EPAS1, EPC2, EPDR1, EPHA2, EPHA6, EPHA7, EPHX3, EPS15L1, EPS8L1, EPS8L2, ERICH1, ERVV-2, ESRRG, ESYT3, ETNPPL, ETS1, EVA1B, EVPL, EXD3, EXOC3L4, EYA4, F11, F2R, F2RL3, FA2H, FABP3, FADS2, FAHD1, FAIM2, FAM120AOS, FAM131A, FAM156A, FAM162B, FAM163A, FAM174B, FAM20C, FAM234A, FAM241A, FAM3B, FAM43A, FAM47C, FAM50B, FAM78A, FAM78B, FARP1, FASN, FASTK, FAT3, FBLN2, FBLN7, FBN1, FBRSL1, FBXL16, FBXO10, FBXO39, FBXO41, FBXO44, FBXO7, FCGBP, FCGR2A, FDFT1, FERMT3, FFAR4, FGD4, FGF11, FGF12, FGF18, FGF4, FGF8, FGFR2, FGFR3, FGFRL1, FGGY, FIBCD1, FIGN, FIGNL1, FIGNL2, FJX1, FLRT1, FLRT2, FLT1, FMN2, FMO1, FNDC1, FOXB1, FOXD1, FOXE1, FOXE3, FOXK2, FOXN4, FOXO3, FOXO6, FOXP2, FOXQ1, FRAT1, FRMD6, FRRS1L, FSCN2, FTCD, FTSJ1, FUT8, FZD1, FZD10, FZD5, GABRA5, GABRE, GAD1, GADD45G, GAK, GALK1, GALM, GALNT11, GALNT2, GALNT9, GALR2, GAMT, GAPDH, GAS7, GATA2, GATA4, GATA5, GATA6, GBP2, GCNT1, GCNT2, GDF6, GDF7, GDPD5, GET1, GET4, GFRA4, GHR, GID8, GINS2, GIPC2, GJA10, GJA3, GJB2, GJB6, GJD4, GK, GLB1L3, GLDC, GLO1, GLOD4, GLRX, GLRX3, GLTPD2, GLYATL1, GMIP, GMNN, GMPPA, GMPR, GNA11, GNA14, GNAS, GNG12, GNL3L, GOT1, GP5, GPC3, GPC6, GPER1, GPNMB, GPR101, GPR135, GPR137B, GPR150, GPR153, GPR20, GPR25, GPR35, GPR45, GPR50, GPR55, GPR78, GPR83, GPR88, GPRASP1, GPRIN3, GPT, GPX4, GRAMD1B, GRB10, GREB1, GREM1, GREM2, GRIA3, GRID1, GRID2IP, GRIK2, GRIK3, GRIK4, GRIN2B, GRM3, GRWD1, GSC, GSE1, GSN, GSTM2, GSX2, GTF2H5, GTF2IRD1, H2AJ, H3C4, H3C6, HBA1, HCCS, HCN1, HDAC4, HDAC5, HDHD5, HDX, HEG1, HELT, HELZ, HELZ2, HERC5, HES2, HES6, HEXIM1, HIC1, HLA-A, HLA-DPA1, HLA-DRA, HLF, HLX, HMX1, HMX2, HMX3, HORMAD1, HOXA2, HOXA4, HOXA5, HOXA7, HOXA9, HOXB2, HOXC10, HOXD11, HOXD4, HPCA, HPD, HPDL, HS3ST1, HS3ST2, HS3ST3A1, HS6ST1, HS6ST2, HSD17B10, HSF2BP, HSF4, HSPA1A, HSPA1L, HTATSF1, HTR1B, HTR6, HTRA4, HUNK, IBA57, ICA1L, ICAM5, ID3, IDUA, IER5L, IFI30, IFITM1, IFT140, IGF2, IGFBP2, IGFBP3, IGFBP7, IGHMBP2, IGSF21, IGSF22, IGSF6, IGSF9B, IKZF1, IL13RA1, IL15RA, IL17C, IL17D, IL1RAPL2, IL22RA2, IL31RA, IMPA2, IMPDH1, INA, INPP4A, INPP4B, INPP5D, INPP5F, INSIG1, INSIG2, INSYN2B, INTU, IPCEF1, IQGAP2, IQSEC1, IRAK1, IRAK1BP1, IRAK2, IRF2BP1, IRF2BPL, IRF4, IRF6, IRGC, IRS1, IRS2, IRX4, ISL2, ISLR2, ITGA5, ITGB1, ITGB2, ITGB3, ITGB4, ITGB7, ITPKA, ITPR3, JADE3, JAK3, JAKMIP1, JAKMIP3, JAM2, JCAD, JDP2, JPH3, KANK4, KANTR, KATNB1, KBTBD13, KCNA7, KCNAB2, KCNAB3, KCNB1, KCNB2, KCNC2, KCNC3, KCNC4, KCNE4, KCNG1, KCNG2, KCNG3, KCNH2, KCNIP1, KCNJ11, KCNJ3, KCNJ6, KCNJ8, KCNK4, KCNK9, KCNMA1, KCNN4, KCNQ2, KCNQ5, KCNS1, KCP, KCTD1, KDM4C, KDM4E, KDR, KIAA0232, KIAA1614, KIF13A, KIF16B, KIF26A, KIF26B, KIF4A, KIFC3, KISS1, KIZ, KLC1, KLF13, KLF14, KLF2, KLF4, KLF6, KLHDC7A, KLHDC7B, KLHL14, KLHL29, KLHL36, KLHL6, KNDC1, KRABD3, KREMEN1, KRT15, KRT7, KRTAP19-8, L3MBTL1, L3MBTL4, LAG3, LAGE3, LAMP3, LAPTM5, LAT, LBH, LCN9, LCORL, LCP1, LDAF1, LDB2, LDHD, LDLRAD4, LDOC1, LEFTY2, LENG9, LEP, LGALS7, LGI2, LGMN, LHFPL2, LHPP, LHX1, LHX2, LHX4, LHX6, LHX9, LIMD2, LINGO2, LMF1, LMNB1, LMNTD2, LMO1, LMOD3, LMTK1, LOC728392, LOXL1, LOXL2, LPAR1, LPGAT1, LRAT, LRFN2, LRG1, LRIG1, LRRC14B, LRRC18, LRRC24, LRRC4, LRRC61, LRRN4, LRRTM3, LSM4, LSM7, LSMEM2, LSP1, LTA, LTB4R, LTBP1, LUC7L2, LVRN, LXN, LY6E, LY6H, LYL1, LYN, LYPD1, LYPD5, MAB21L2, MAD1L1, MAEA, MAF, MAFF, MAFK, MAGEB18, MAGEF1, MAGEL2, MAGIX, MAL, MAMDC2, MAMSTR, MAP1LC3A, MAP2K3, MAP3K7, MAP7D3, MAPK11, MAPK3, MAPK4, MARCHF1, MARCHF6, MARVELD1, MAST1, MATN2, MATN4, MBP, MCCC1, MCIDAS, MCM10, MCOLN2, MCTP2, MCTS2, MDFI, MDFIC, MDK, MED13, MEF2A, MEF2D, MEFV, MEGF11, MEIG1, MEIS2, MELTF, MEST, METRNL, METTL24, MEX3A, MFAP2, MFNG, MGAT5B, MGST2, MIA2, MICAL1, MICALL2, MICU3, MID2, MIMS2, MITD1, MKNK2, MLNR, MMP14, MMP17, MMP23B, MMUT, MN1, MNMIP1, MNT, MNX1, MOB2, MOB3A, MOBP, MORC4, MORN1, MOS, MPZL1, MROH1, MRPL30, MRPS21, MRPS24, MS4A7, MST1R, MSX1, MSX2, MT1G, MTFP1, MTG2, MTNR1B, MTURN, MUC1, MUC12, MUC5B, MXRA5, MXRA8, MYBPC2, MYCN, MYEOV, MYO1C, MYO1G, MYO5B, MYORG, MYOZ3, MYRIP, NAA20, NAA60, NADK, NAGS, NALCN, NALF2, NAP1L3, NAP1L5, NAPG, NAPRT, NAPSA, NAT10, NAV1, NCAM2, NCF2, NCR2, NDN, NDUFA1, NDUFB11, NDUFS7, NECAB2, NECTIN4, NEDD4L, NEDD9, NEK6, NEK8, NELL1, NET1, NEU4, NEUROG1, NEUROG2, NEXN, NFATC1, NFE2L1, NFE2L3, NFIB, NFIL3, NFIX, NFRKB, NHLH2, NHSL2, NHSL3, NID1, NINJ2, NKAIN1, NKAIN3, NKAP, NKPD1, NKX1-1, NKX1-2, NKX2-2, NKX2-3, NKX2-5, NKX2-6, NKX2-8, NKX3-2, NKX6-1, NKX6-2, NLGN2, NMB, NNAT, NOC4L, NOD2, NODAL, NOL10, NOL4L, NOXO1, NPC1, NPHP1, NPY, NQO1, NR1I2, NR2F2, NR2F6, NR4A2, NR5A1, NRAS, NRN1, NSD3, NSDHL, NSG1, NT5DC2, NT5E, NTF3, NTM, NTRK2, NUCLEOLIN, NUDT18, NUDT19, NUP93, NWD2, NXN, NXPH1, NYAP1, NYX, OCA2, ODC1, ODF2, OLFM2, OLIG2, OLIG3, ONECUT1, ONECUT2, OPA3, OPCML, OR10AD1, OR13G1, OR2L13, OR2S2, OR2T11, OR52N2, OSR1, OSR2, OSTM1, OTC, OTOF, OTP, OTUB1, OTX1, OXTR, P2RX5, P4HA3, PABPC3, PABPN1L, PADI4, PALLD, PALM2AKAP2, PAPLN, PAQR8, PAQR9, PARD6A, PARP11, PARVG, PAX2, PAX3, PAX5, PAX8, PAX9, PAXX, PCBP3, PCCA, PCDH11X, PCDH8, PCDHAC1, PCDHAC2, PCDHB1, PCDHB4, PCDHB6, PCDHGA11, PCDHGA5, PCDHGB6, PCDHGC3, PCDHGC5, PCNT, PCOLCE2, PCSK1, PCSK1N, PCSK9, PDAP1, PDCD1, PDE6B, PDGFA, PDLIM2, PDLIM4, PDPN, PDXDC1, PDZD4, PEAK3, PEBP1, PEG3, PELI2, PF4V1, PGAM5, PGAP4, PGAP6, PGK1, PHETA2, PHF19, PHF6, PHLDA3, PHOSPHO1, PHYHD1, PHYKPL, PIAS4, PIEZO1, PIK3R2, PIK3R5, PIKFYVE, PIMREG, PIP4P2, PIP5K1A, PIP5KL1, PITX2, PIWIL1, PJA1, PKDCC, PKDREJ, PKP3, PLCB2, PLCE1, PLCH1, PLEC, PLEKHA2, PLEKHA7, PLEKHG5, PLEKHO1, PLGLB2, PLXNC1, PM20D1, PMP22, PNKP, PNMA3, PNMA8B, POFUT2, POGLUT3, POLD1, POLR3K, POLRMT, POMC, POPDC1, POU2AF3, POU3F2, POU4F1, POU4F3, PPIF, PPP1R15A, PPP1R16B, PPP1R18, PPP1R26, PPP1R37, PPP1R3B, PPP1R3G, PPP2R2B, PPP2R3B, PQBP1, PRAM1, PRDM1, PRDM10, PRDM12, PRDM14, PRDM15, PRDM16, PRDM2, PRDM9, PREX1, PREX2, PRKAA1, PRKAB1, PRKACG, PRKAG2, PRKAR1B, PRKCZ, PRKG1, PRMT6, PROCA1, PROM1, PROP1, PROZ, PRPF18, PRSS12, PRSS57, PRXL2C, PSCA, PSD3, PSD4, PSTPIP2, PTCH1, PTCH2, PTCHD1, PTCHD3, PTF1A, PTGDR, PTGDS, PTGER1, PTGER2, PTGER3, PTGER4, PTGR3, PTH2, PTK6, PTP4A2, PTPN18, PTPN2, PTPRB, PTPRCAP, PTPRF, PTPRN, PTPRN2, PTX3, PUM1, PXDC1, PXDN, PXDNL, PYDC1, PYGO1, QKI, QSOX2, QTGAL, QTRT1, RAB11FIP1, RAB11FIP4, RAB12, RAB25, RAB26, RAB38, RAB6D, RABGAP1L, RAD51AP1, RAET1L, RALA, RALGDS, RANBP2, RAPGEF1, RAPGEF5, RAPGEFL1, RASA3, RASD1, RASGEF1A, RASGRF2, RASGRP4, RASSF1, RASSF10, RAVER1, RAX, RBM23, RBM38, RBMX, RBP1, RCC2, RCSD1, REC8, RECQL5, RFK, RFLNA, RFLNB, RFPL2, RFX8, RGMA, RGPD3, RGS10, RGS2, RGS22, RGS7, RGS7BP, RHBDL1, RHOH, RIC3, RIN2, RINL, RIPK4, RLN1, RNF113A, RNF114, RNF126, RNF150, RNF17, RNF220, RNF223, RNF225, RNF39, ROBO3, ROPN1B, RPH3AL, RPL10, RPL39, RPP25, RPS6KA2, RPS6KA3, RPS6KA4, RPS6KL1, RRAD, RRP7A, RSPH1, RSPO2, RTN4, RTN4RL1, RUBCNL, RUFY4, RUNX2, RUNX3, RUSC2, RWDD1, RXRA, S100A11, S1PR4, S1PR5, SALL3, SAMD11, SAMD3, SAMD4A, SAMD5, SAMD9, SASH1, SASH3, SBF1, SBNO2, SCAMP4, SCARA5, SCARF2, SCART1, SCGB1A1, SCGB3A1, SCHIP1, SCML2, SCT, SCUBE3, SCX, SDC1, SDK1, SEC16A, SEC63, SELENOO, SELENOP, SEMA4A, SEMA4B, SEMA4G, SEMA6C, SENP7, SEPTIN6, SEPTIN9, SERHL2, SERPINB8, SERPINB9, SERPINF2, SERPINH1, SESN3, SFMBT2, SFN, SFRP1, SFRP2, SFRP5, SFSWAP, SFT2D2, SGIP1, SGK1, SGSH, SGTA, SH3BP5L, SH3GL2, SHANK2, SHANK3, SHISA6, SHISAL1, SHISAL2A, SHMT2, SHOX, SHOX2, SHROOM1, SIAH2, SIGIRR, SIM1, SIM2, SIN3B, SIVA1, SIX2, SIX3, SKAP2, SKI, SKOR1, SKOR2, SLC12A5, SLC12A7, SLC13A5, SLC15A4, SLC16A10, SLC16A5, SLC16A8, SLC16A9, SLC1A2, SLC23A2, SLC24A2, SLC25A18, SLC25A43, SLC25A5, SLC25A51, SLC25A52, SLC26A4, SLC2A14, SLC2A4RG, SLC32A1, SLC35D3, SLC35D4, SLC35E2B, SLC35G2, SLC38A1, SLC38A10, SLC38A11, SLC38A4, SLC43A1, SLC43A2, SLC44A2, SLC45A4, SLC46A3, SLC47A2, SLC52A3, SLC5A3, SLC6A19, SLC6A2, SLC6A3, SLC75A1, SLC7A4, SLC8A3, SLC9A3, SLC9B1, SLC9D1, SLCO3A1, SLCO4C1, SLFN13, SLIT2, SLIT3, SLITRK4, SLMAP, SMAD6, SMARCA1, SMARCA2, SMARCD2, SMCO4, SMIM10L2A, SMIM20, SMIM43, SMIM5, SMOC2, SMS, SMUG1, SMYD2, SNAP91, SNED1, SNORC, SNRPN, SNTG2, SNX10, SNX33, SOCS1, SOCS3, SOD3, SORBS2, SORL1, SOWAHD, SOX11, SOX17, SOX21, SOX3, SOX6, SOX7, SOX8, SP3, SP5, SP8, SP9, SPACA1, SPAG6, SPATA18, SPATA19, SPATA2, SPATA31G1, SPATA32, SPATS2L, SPDL1, SPEG, SPEN, SPHK2, SPI1, SPIB, SPINDOC, SPINK2, SPINT2, SPMAP1, SPMAP2L, SPNS2, SPOCK2, SPON1, SPRED3, SPRN, SPRY1, SPSB1, SPTBN2, SPTSSB, SQSTM1, SRCIN1, SRD5A1, SREBF1, SRPK3, SRPX, SRRM3, SRSF3, SRXN1, SSBP2, SSBP3, SSH2, SSH3, SSPN, SSR1, SSTR1, SSTR4, ST3GAL4, ST8SIA2, ST8SIA3, ST8SIA5, STAP2, STARD13, STC2, STEAP2, STK10, STK26, STK3, STK32B, STMN3, STOML1, STOX2, STX16, STXBP6, SULF1, SULF2, SULT2B1, SURF6, SUSD2, SUSD3, SV2C, SVEP1, SVOPL, SYCE1, SYK, SYN3, SYNDIG1L, SYNGR2, SYNGR3, SYNJ2, SYNM, SYT10, TAC1, TACC2, TACSTD2, TAF1L, TAFA3, TAGLN, TAL1, TAL2, TAS1R3, TAS2R1, TASOR2, TAX1BP3, TBC1D1, TBC1D16, TBC1D2, TBC1D8, TBCEL, TBR1, TBX15, TBX18, TBX2, TBX22, TBX3, TBX4, TBX5, TBXT, TCAF1, TCERG1L, TCF15, TCF3, TCF7L2, TCFL5, TCHH, TCP11, TDRP, TEF, TEKTL1, TENM3, TERT, TEX22, TEX29, TEX35, TFAP2A, TFAP2B, TFAP2C, TFAP2E, TFF3, TFR2, THAP4, THBD, THBS2, THBS4, THY1, TICAM2, TIGD3, TIMM13, TIMP1, TJP2, TKFC, TLE1, TLX1, TLX3, TM4SF18, TMC3, TMC8, TMEM106C, TMEM11, TMEM132C, TMEM132D, TMEM132E, TMEM144, TMEM14C, TMEM171, TMEM176B, TMEM178A, TMEM18, TMEM181, TMEM200A, TMEM204, TMEM209, TMEM225B, TMEM240, TMEM255A, TMEM35B, TMEM44, TMEM64, TMOD1, TMTC1, TNF, TNFRSF25, TNFRSF4, TNIP2, TNNT3, TNS1, TNS3, TOP2A, TOX2, TP53I13, TP73, TPBG, TPGS1, TPI1, TPM1, TPO, TPPP3, TRABD, TRAPPC12, TRAPPC9, TREH, TREX2, TRIB1, TRIM31, TRMT44, TRMT9B, TRNT1, TRPC3, TRPM2, TRPV1, TRUB2, TSHZ1, TSNARE1, TSPAN11, TSPAN3, TSPAN9, TSPEAR, TSR2, TTC23, TTC28, TTLL2, TUB, TUBA1C, TUBB6, TXLNA, TXNRD1, UBAC1, UBALD1, UBASH3B, UBD, UBOX5, UBTD2, UBXN11, UCP1, UHRF2, ULBP1, UMODL1, UNC13C, UNCX, UNG, UPP1, USE1, USP18, USP6, UST, UTF1, UVSSA, VAMP3, VANGL2, VASH1, VAV2, VAX2, VCF2, VGLL2, VGLL4, VIPR2, VMO1, VSTM2A, VSX1, VWA1, VWCE, WBP1, WBP2NL, WDR1, WDR27, WDR37, WDR4, WDR44, WDR81, WDR97, WFDC1, WFIKKN1, WIPI2, WNK2, WNK4, WNT10A, WNT16, WNT5A, WNT7A, WSCD1, XIRP1, XKRX, XPA, XYLT1, YAF2, YBEY, ZAP70, ZBTB20, ZBTB46, ZBTB7A, ZC3H12D, ZC3H18, ZC3H3, ZC3HAV1L, ZCCHC12, ZCCHC2, ZDBF2, ZDHHC11, ZDHHC19, ZDHHC22, ZDHHC7, ZDHHC9, ZFHX3, ZFP36L1, ZFP36L2, ZFP37, ZFP64, ZFP92, ZFTA, ZFYVE28, ZIC2, ZIC3, ZIK1, ZMYND10, ZNF185, ZNF217, ZNF232, ZNF233, ZNF236, ZNF273, ZNF275, ZNF282, ZNF32, ZNF331, ZNF385B, ZNF414, ZNF423, ZNF454, ZNF462, ZNF467, ZNF469, ZNF483, ZNF486, ZNF496, ZNF518B, ZNF519, ZNF536, ZNF544, ZNF570, ZNF668, ZNF678, ZNF680, ZNF696, ZNF703, ZNF706, ZNF718, ZNF750, ZNF75D, ZNF764, ZNF77, ZNF804A, ZNF804B, ZNF843, ZNF865, ZNF875, ZNF92, ZNF99, ZNRF3, ZSCAN20, ZSCAN25, ZXDA

Column: mmc3.xlsx-Table_S2E-Unnamed_8
Genes (59): ABCA13, ABTB3, ADGRG1, AJAP1, ALDH3B2, APOBEC2, ATP4B, C3orf80, CAVIN3, CBX8, CLSTN2, CNTN4, CRYGN, DNAJB6, DUSP4, DUSP6, ECE1, FEZF2, GSR, HPSE2, IDS, IER5L, LARGE2, MAP6D1, MYOD1, NBPF11, NCEH1, NCR2, NEFL, NEUROG2, NR2F2, OLFM1, OPN1LW, PGBD5, PIM2, PRICKLE2, PRKCZ, PTGDS, RCAN2, SCAMP5, SCAND3, SCD, SERPINB13, SLC6A4, STK24, TBC1D14, TBX18, TCERG1L, TCF7L2, TMEM184A, TRO, TSHZ3, UNC13C, UNC5D, VPS37B, XYLT1, ZNF331, ZNF718, ZNRF3

Column: mmc3.xlsx-Table_S2F-Unnamed_8
Genes (569): ABT1, ACTN2, ACY3, ADAM12, ADAMTS17, ADAMTSL3, ADCYAP1, ADGRD1, ADORA2B, ADRA1B, AGRN, AKR1B1, ALX1, ALX3, AMPD3, AMZ1, ANGPTL8, ANK1, ANKRD23, ANO1, AQP2, ARHGAP45, ARHGEF16, ARHGEF3, ARID1B, ARL9, ARRDC2, ARX, ASCL2, ASXL3, ATP10A, ATP2A3, ATP2B2, ATP6V1H, B3GNT6, BARHL2, BARX1, BARX2, BCAT1, BCL2, BCL2L14, BCOR, BDNF, BHLHE22, BHMT, BIN1, BMP6, BNC1, BSCL2, C14orf39, C16orf78, C1QL3, C3orf62, C3orf80, C6orf132, C8orf88, CA3, CAPN2, CCDC12, CCDC28B, CCDC8, CCDC85B, CCDC88B, CCND1, CCND2, CD37, CDC42BPB, CDO1, CECR2, CELF2, CELSR3, CFD, CHST2, CIDEC, CLDN10, CLDN5, CLIC3, CLIC6, CMBL, CMTM2, CNPY1, CNRIP1, COL12A1, COL25A1, COL4A2, COMP, COXFA4L2, CRACDL, CRIP1, CRYGD, CSMD3, CTHRC1, CYB561D2, CYP11A1, CYP1B1, CYP24A1, CYP26A1, CYP27C1, CYP2E1, CYTH2, DBNDD1, DEDD2, DERL3, DGKZ, DIO3, DLX1, DLX2, DLX5, DLX6, DMBX1, DMRTA2, DNMT3A, DOK1, DRD1, DRD4, DSC3, DTNA, DYNLT5, EDN3, EEF2KMT, EFNB2, EGR3, EID3, EIF4E3, ELAVL2, EMX1, EN1, EN2, ENTPD3, EPHX3, EPOR, EPS8L2, ETS1, F2RL3, FAM171B, FAM222A, FAM43B, FAM78A, FAR2, FBXO32, FEZF1, FGF1, FGF11, FGF5, FHOD3, FMNL1, FN1, FOXB1, FOXC1, FOXC2, FOXD1, FOXD3, FOXD4, FOXD4L1, FOXE1, FOXF2, FOXP2, FSCN1, FZD7, GABRA2, GABRB3, GAD1, GALNT17, GALR1, GAREM2, GAS1, GATA2, GATA3, GATA6, GBX2, GDF6, GDF7, GDNF, GFI1, GFRA2, GJA3, GJB2, GP5, GPAT4, GPR137B, GRIN2A, GRK6, GRK7, GRM8, GSTO2, GYPC, H1-1, H1-3, H2AC14, H2BC13, H3C11, H4C13, H4C6, H4C9, HAND2, HELZ2, HERC5, HES4, HHEX, HLA-G, HLX, HMX3, HOPX, HOXA1, HOXA10, HOXA13, HOXA2, HOXA9, HOXB4, HOXB8, HOXC6, HOXD13, HOXD8, HPDL, HS3ST2, HSD17B14, HSPA1A, HSPA2, HTR7, ICAM5, IER2, IFFO1, IGDCC3, IGF2BP1, IGF2BP3, IL31RA, INA, INAVA, INHBB, INPP5D, INSIG2, INSM2, IRF4, IRF8, IRS1, IRX3, IRX6, ISL1, ISL2, ISOC2, ITGAL, ITPKA, ITPKB, ITPRIPL2, KCNA1, KCNAB3, KCNG2, KCNG3, KCNH2, KCNH4, KCNJ8, KCNK12, KCNK13, KCNK17, KCNMA1, KCP, KCTD16, KDM2B, KIZ, KLF16, KLHDC4, KLHDC7B, KLHL1, KLHL35, KRT7, KRT76, LAG3, LFNG, LHX1, LHX4, LHX5, LHX6, LHX9, LIMD2, LMX1A, LRAT, LRRC24, LY6G5C, MAD1L1, MAF, MAL, MAP1B, MAP1LC3A, MAP3K8, MARCHF11, MARCKS, MCIDAS, MDFI, MDGA1, MEGF10, MEGF6, MEIS2, MELTF, MFNG, MGA, MGARP, MMP23B, MNX1, MOS, MROH6, MUC1, MXRA7, MYL12A, MYO1G, MYOG, NAGS, NCOR2, NCR2, NEUROD2, NFATC1, NFIB, NFIX, NKX2-2, NKX2-8, NKX6-2, NOL4, NOTCH1, NPAS1, NPAS3, NPBWR1, NPC1, NR2F1, NR2F2, NR4A2, NRN1, NRP2, NRROS, NSMF, NTM, NUP210, NYAP1, OLIG3, OR1F1, OSR1, OSR2, OSTM1, OTUB1, OTX1, OTX2, OXCT1, OXGR1, OXR1, P2RY1, PABPC1, PAQR4, PARP15, PAX2, PAX3, PAX5, PAX6, PAX8, PAXX, PCDH10, PCDH8, PCDHB2, PCDHGA11, PCDHGA12, PCDHGC5, PCED1B, PDE4D, PDLIM3, PDPN, PER1, PGAP4, PHOX2B, PITX2, PKNOX2, PLEC, PLEKHA6, PLEKHH3, PLIN2, PLPP4, PLXNC1, PMEPA1, POU3F2, POU3F3, PPM1E, PRAC1, PRDM1, PRDM13, PRDM8, PREX1, PRKCB, PROCA1, PROSER2, PRR15, PRR18, PRSS16, PSD4, PTCH1, PTF1A, PTGER4, PTHLH, PTMA, PTPRF, PTPRU, PXDC1, QRFPR, QTGAL, RAB11FIP4, RAB1B, RAB6B, RAC3, RALA, RASSF2, RBM20, RBPJL, RCOR2, RELN, RGS10, RGS12, RGS14, RGS20, RHBDD1, RHBDF2, RHBDL1, RHOF, RIBC2, RIMS2, RIPK4, RNF166, RNF220, RNF39, RNF44, RTN1, RTN4RL1, RUNDC3B, RUNX3, S1PR1, SACK1A, SACK1B, SALL1, SAP25, SARM1, SATB2, SCAND3, SCT, SCYL1, SEMA6A, SERP2, SFTPD, SGK1, SHANK2, SHH, SHISA2, SIGIRR, SIM2, SIPA1, SIX1, SIX2, SIX6, SKOR2, SLC10A4, SLC18A3, SLC1A4, SLC32A1, SLC38A1, SLC38A10, SLC5A7, SLC6A15, SLC6A3, SLC75A1, SLC8A1, SMARCD3, SNAI2, SNX32, SORCS1, SOX17, SOX2, SOX9, SP8, SP9, SPAG6, SPMAP2L, SPON1, SRC, SRCIN1, SSB, ST6GALNAC5, STAP2, STK3, STOX2, SYNDIG1L, SYNGR3, SYNM, SYT14, TACC2, TACSTD2, TAFA4, TAL1, TAMALIN, TBR1, TBX15, TBX2, TBX20, TBX3, TCF21, TCF24, TCHH, TCP11, TDRD10, TEX44, TFAP2A, TFAP2C, TFAP2E, THY1, TIAM2, TIFAB, TLNRD1, TLX2, TMEM121, TMEM174, TMEM178B, TMEM240, TMEM263, TMEM51, TNFRSF1B, TNFRSF25, TNFRSF4, TNFRSF9, TNK1, TOX, TPM2, TPPP3, TRHDE, TRIM40, TRIM58, TRIM67, TRIM71, TRPS1, TSPYL5, TTC6, TTLL10, TWIST1, UBB, UBXN10, UFSP1, VAMP3, VAMP5, VASH2, VAX1, VIPR2, VWC2, VWCE, WNK4, WNT10A, WNT5A, WNT7B, WRAP73, ZBTB16, ZC3H12D, ZFHX3, ZFHX4, ZFP36L2, ZFP82, ZIC1, ZIC4, ZNF141, ZNF256, ZNF311, ZNF316, ZNF382, ZNF518B, ZNF521, ZNF529, ZNF695, ZNF773, ZNF777, ZNF880

Column: mmc3.xlsx-Table_S2G-Unnamed_8
Genes (398): ABCB4, ABCG2, ABR, ADCY1, ADORA2B, AGRN, AKR1B1, ALOX5, AMOTL1, ANKRD53, ARC, ARHGAP39, ARHGAP45, ARL5C, ARRDC2, ASRGL1, ASXL3, ATOH8, ATP1B2, B3GNT6, BANK1, BARHL1, BARHL2, BATF3, BCAT1, BCL2, BCL2L11, BEND6, BTN1A1, C5orf52, C6orf132, CAMK4, CAPN2, CBX8, CCND1, CCND2, CDKN2A, CELF2, CERS6, CHGB, CHST11, CILP2, CLDN23, CLIC6, CMBL, CMTM2, CNMD, CNPY1, CNR1, COCH, COL11A2, COL23A1, COXFA4L2, CRIP1, CTDP1, CXCR4, CYB5R2, CYP26B1, CYTH2, DEPDC7, DGKA, DKK3, DLX1, DLX5, DLX6, DNAJB1, DNAJC6, DOCK10, DSC3, DSP, EBF1, EEF2K, EFCAB13, EGR3, EGR4, EHD3, EID3, ELAVL2, EMILIN2, EML1, EMX1, EN2, EPS8L2, ERICH5, ESRRG, ETNPPL, FAM110A, FAM24B, FAM78A, FERMT3, FEZF1, FGF1, FHOD3, FIBCD1, FLI1, FOXB1, FOXC1, FOXC2, FOXD3, FOXD4, FOXF2, FOXN4, GAD1, GALK1, GALR1, GALR3, GAREM2, GAS1, GAS2, GDF7, GDNF, GFI1, GFPT2, GFRA2, GIPC2, GLP1R, GNAS, GNB1L, GNB4, GNPNAT1, GP5, GPR132, GPR150, GPR88, GRID1, GRIN1, GRK6, GSE1, H1-1, H2AC13, H2AC14, H2AC25, H2AJ, H2BC14, H2BC3, H3C10, H3C11, H3C12, H3C3, H3C4, H3C8, H4C1, H4C12, HAND1, HAND2, HBA1, HELZ2, HHEX, HLA-A, HMX2, HMX3, HOPX, HOXA1, HOXA10, HOXA6, HOXA7, HOXB13, HOXB4, HOXB7, HOXB9, HOXC9, HPDL, HSPA12A, HUS1, ICAM5, IFFO1, IKZF1, INA, INSM1, IRS1, ISOC2, ITPKA, ITPKB, JCAD, KCNA1, KCNC3, KCNG3, KCNH4, KCNJ12, KCNK12, KCNK13, KCTD12, KIZ, KLF14, KLF16, KLHDC4, KLHDC7B, KRT3, KRT7, LAG3, LAPTM5, LBH, LGR5, LHX6, LINGO3, LRRC24, LRRC34, LRRC56, LRRC74B, LRRTM1, LURAP1, MAF, MAFB, MAP1LC3A, MAP3K6, MAP6, MARCKS, MBP, MCIDAS, MDGA1, MED12L, MEIS1, MEIS2, MGAT1, MGMT, MGST2, MMP23B, MNX1, MOB3A, MPPED2, MROH6, MSX2, MXRA7, MYRIP, N4BP3, NCOR2, NDRG4, NEUROG2, NFIB, NKD2, NKPD1, NKX2-8, NME3, NOL4, NOTO, NOTUM, NR2E1, NR2F1, NR2F2, NR4A2, NRARP, NRN1, NRP2, NSD1, NT5DC2, NTN1, NTNG1, OCA2, OLIG3, OR1F1, OR6S1, OSTM1, OTX1, OTX2, OXTR, P2RY1, PAPOLA, PAX3, PAX5, PCDHGC3, PCDHGC5, PDLIM3, PDX1, PEG10, PER1, PEX5L, PKNOX2, PLA2G2C, PLCG2, PLPP3, PLXNB2, PLXNC1, PMEPA1, POU3F2, POU3F3, PPM1A, PPM1E, PRDM1, PRDM13, PRDM2, PROM1, PROSER2, PRR15, PTCH1, PTGER2, PTGER4, PTMA, PTPN6, PTPRU, QTGAL, RAB31, RADIL, RASSF2, RGS10, RHBDL1, RHOB, RIMS2, RIN3, RNF152, RNF220, RNF39, RNF44, ROR2, RPL39L, RPRML, RRP15, RTN1, S1PR4, SALL3, SAP25, SCAND3, SCARF2, SCYL1, SGCG, SH3RF2, SH3RF3, SH3YL1, SHANK2, SHISA2, SHMT2, SHQ1, SIM1, SIPA1, SIX1, SIX6, SKOR2, SLC10A4, SLC19A1, SLC38A10, SLFN11, SMC1B, SOD3, SORBS3, SOX30, SP5, SP9, SPEG, SPON1, SPTSSB, SRC, SSB, ST3GAL4, STEAP1B, STK3, STOX2, SV2C, SYT1, TAFA5, TBCC, TBX15, TBX2, TBX20, TBX21, TBX3, TBX5, TCF21, TFAP2C, TGFB1I1, THAP4, TIFAB, TMEM102, TMEM121, TMEM176B, TMEM200B, TMEM240, TNFRSF9, TNK1, TOX2, TPD52L1, TPM2, TRIM36, TRIM71, TRPC3, TRPS1, TSPAN1, TTBK1, TTC9B, VASH1, VAX1, VAX2, VCAN, VGF, VILL, WNT2B, WNT7B, ZC3H12D, ZFP36L2, ZFP82, ZNF217, ZNF273, ZNF287, ZNF311, ZNF382, ZNF521, ZNF773, ZNF778, ZNF880, ZSCAN31

Column: mmc3.xlsx-Table_S2H-Unnamed_8
Genes (43): ABTB3, ADAM12, ADAMTS17, CAMK4, CDKN2A, DOCK10, EBF3, ESRRG, FAM184B, FBRSL1, FOXD4, GDF7, GOLGA8A, GRIN2C, GRM8, HPSE2, HRH2, HTR1B, IKZF1, MAP10, MAP1B, MAP1LC3A, MITF, MUC20, NR2E1, OR4C13, OTX1, OTX2, PITX2, PRKACB, PRR16, RUBCNL, SCAND3, SH3YL1, SHOX2, SLC18A3, SLC22A7, SOX30, SPEG, TMEM74, TNNI3, TPD52L1, TSLP
